Gene lists read by software from the paper's tables and supplementary files (Rummagene). Names were converted to human gene symbols, whatever the organism studied; row order is not kept.

Genes (14): ATP5PF, BAG6, C6orf47, CLIC1, F10, F2, F3, F5, F7, F8, F9, GPANK1, MSH5, PRB3
Column: Table_1.xlsx-Data-First_Booster_BNT162b2
Caption: The original contributions presented in the study are included in the article/ **Supplementary Material**  Click here for additional data file

Paper: PMC10044136
